Paper: PMC6085560
Source: Rummagene, which extracts columns of genes from supplementary tables. Genes are given as human symbols even where the study used another organism, and not in the table's order.

Column: fncel-12-00243.nxml--Gene_target
Caption: Table **1**  MicroRNAs regulating microglia activation and their gene targetsNLRP3ATF2TLR4, IRAK4NEUROD1RFX1STAT3PLA2G4AMLL1IKKβJUNMYD88IKKβ, IKKeIL6IRAK4CDC25A, CCND1, CDK6CASP3MCPIP1TNFAIP3NR4A2RACK1, SOCS-1ATG14SIRT1IGF1SOCS1TNFαRAC1
Genes (20): ATF2 ATG14 CASP3 IGF1 IL6 IRAK4 JUN KMT2A MYD88 NEUROD1 NLRP3 NR4A2 PLA2G4A RAC1 RFX1 SIRT1 SOCS1 STAT3 TNFAIP3 ZC3H12A
